Source: Rummagene, which extracts columns of genes from supplementary tables. Genes are given as human symbols even where the study used another organism, and not in the table's order.

Genes (8): AGPAT1, CD36, DGAT1, FABP3, FABP4, FAS, GK, SLC27A1
Column: skaf410.nxml-Table_2-Gene1

Paper: PMC12711393
